Paper: PMC6257856
Source: Rummagene, which extracts columns of genes from supplementary tables. Genes are given as human symbols even where the study used another organism, and not in the table's order.

Column: ijmm-43-01-0155.nxml--Gene_symbol
Caption: region of the gene, and the other 10 DMPs located in the intergenic region (**Table II**)  Differentially methylated positions in the peripheral blood DNA of 12 paired patients with congenital hypopituitarism and controls in the discovery setC11orf41GPR77LIMK2NEIL3SLC27A3PRR4GLRXHNRPLLPIWIL2HIF3AAGAC20orf3CCKBRDOT1LECT2FLJ13197KCNK5N4BP1NKG7PLEKPLEKHM1PPRPSAP2RASA3REV3LTAF1BTHOC7TRIM35VIMWIPI1FGGYKDM1ARPTORTHADACTSCDPH5PROM1AGPAT4CPNE3SYNE1PITPNB-
Genes (38): AGA, AGPAT4, APMAP, C5AR2, CCKBR, CPNE3, CTSC, DOT1L, DPH5, ECT2, FGGY, GLRX, HIF3A, HNRNPLL, KCNK5, KDM1A, KIAA1549L, LIMK2, N4BP1, NEIL3, NKG7, PITPNB, PIWIL2, PLEK, PROM1, PRPSAP2, PRR4, RASA3, REV3L, RPTOR, SLC27A3, SYNE1, TAF1B, THADA, THOC7, TRIM35, VIM, WIPI1
